Paper: PMC12140037
Source: Rummagene, which extracts columns of genes from supplementary tables. Genes are given as human symbols even where the study used another organism, and not in the table's order.

Column: main.nxml-Table_2-Gene_ID; main.nxml-Table_2-Gene_Name
Genes (5): FCGR3B PRRC2A C4A SLN HLA-DRB5
